Paper: PMC6982362
Source: Rummagene, which extracts columns of genes from supplementary tables. Genes are given as human symbols even where the study used another organism, and not in the table's order.

Column: 2361865.f1.xlsx-Table_S2-Unnamed_1
Caption: Supplementary material file includes 5 tables. Table S1: a list of 123 alkaloids and terpenoids from THH. Table S2: a list of 110 genes linked to 18 compounds from 123 alkaloids and terpenoids. Table S3: a list of 1871 genes linked to RA. Table S4: a list of the interactions between 17 compounds from THH and RA-related 64 target genes. Table S5: target genes in 31 signaling pathways related to THH against RA  Click here for additional data file
Genes (109): ABCB1, ACHE, ACP1, ADRA1A, ADRA1B, ADRA1D, ADRB2, AKR1B1, AKR1B10, AMY2A, BAX, BCL2, BIRC2, BIRC3, BIRC5, C3, CA2, CALM1, CASP3, CASP9, CCND1, CCR7, CD14, CD1A, CD274, CD40, CD80, CDC25B, CDC37, CDKN1A, CFLAR, CHRM1, CHRM2, CHRM3, CHRM4, CHRM5, CHRNA7, COL4A4, COL7A1, CXCL8, CXCR4, DEFB4A, DRD1, ESR1, F10, F2, FLT1, FN1, FOS, HMOX1, HSD11B1, HSP90AA1, HSP90AB1, HSPA4, ICAM1, IFNG, IL2, IL23A, IL4, IL6, JUN, KCNH2, KCNMA1, KDR, MAPK8, MCL1, MMP9, MYC, NAMPT, NCOA1, NCOA2, NFE2L2, NQO1, NR3C1, NR3C2, OPRD1, OPRM1, PDE3A, PDE4D, PGR, PLA2G1B, PLAU, POLB, PPARA, PTGIR, PTGS1, PTGS2, PTPN1, PTPN2, PTPRF, RELA, RORC, RXRA, RXRB, SCN5A, SENP1, STAT1, STAT3, TIMP2, TNF, TNFRSF10A, TOP1, TOP2A, TP53, UGT2B10, UGT2B11, VEGFA, VTCN1, XIAP

Column: 2361865.f1.xlsx-Table_S3-A_list_of_1871_genes_linked_to_RA
Genes (1719): A1CF, A2M, AAAS, ABCA1, ABCA4, ABCB1, ABCC11, ABCC2, ABCC3, ABCC4, ABCC5, ABCC6, ABCC8, ABCG2, ABO, ACAN, ACE, ACKR3, ACOXL, ACP1, ACP5, ACR, ACSBG1, ACTN1, ADA, ADA2, ADAD1, ADAM11, ADAM15, ADAM17, ADAM8, ADAMTS12, ADAMTS3, ADAMTS4, ADAMTS5, ADAMTS7, ADAMTS9, ADGRE5, ADI1, ADIPOQ, ADIPOR1, ADIPOR2, ADM, ADORA2A, ADRA1A, ADRA2B, ADRB2, ADRB3, ADRM1, AFF3, AFP, AGBL2, AGER, AGPAT1, AGXT2, AHR, AHSA1, AICDA, AIF1, AIMP1, AIMP2, AIRE, AKIRIN2, AKR1B1, AKR1B10, AKT1, ALB, ALCAM, ALDH1A1, ALDH1A2, ALDH1A3, ALOX12, ALOX15, ALOX5, AMPD1, ANG, ANGPT1, ANGPT2, ANGPTL4, ANKH, ANKRD55, ANP32B, ANPEP, ANXA1, ANXA3, ANXA5, APC, APOA1, APOA2, APOB, APOE, APOM, APP, AR, ARC, AREG, ARG2, ARHGEF2, ARHGEF7, ARID5B, ARL15, ARMH1, ARRB1, ARSD, ASB15, ASCC1, ASF1A, ASIC1, ASIC3, ASIP, ASPA, ASPM, ASPN, ASXL1, ATAT1, ATF2, ATF7IP, ATG5, ATIC, ATM, ATN1, ATP1A1, ATP6V1G2, AURKA, B3GAT1, B3GNT2, B3GNT9, B4GALT7, BACH2, BAG6, BAIAP2L1, BAK1, BANK1, BATF, BAX, BBC3, BCAR1, BCL2, BCL2A1, BCL2L1, BCL2L11, BCL3, BCL6, BCR, BDKRB1, BDKRB2, BDNF, BECN1, BGLAP, BGN, BHLHE41, BIRC5, BLK, BLNK, BLTP1, BLTP3A, BLZF1, BMAL1, BMAL2, BMP2, BMP4, BMP5, BMP6, BMX, BPI, BRAF, BRD2, BRD3, BRD4, BRS3, BSG, BST1, BTG2, BTG3, BTK, BTLA, BTNL2, C1QTNF6, C2, C3, C4A, C4B, C4B_2, C5, C5AR1, C6orf47, CA1, CA13, CA2, CA3, CABIN1, CACNA1S, CALB1, CALCRL, CALD1, CALM1, CALM2, CALM3, CALR, CARD8, CASC3, CASP1, CASP3, CASP5, CASP7, CASP8, CAST, CAT, CAV2, CBLL2, CCHCR1, CCL13, CCL17, CCL18, CCL2, CCL20, CCL21, CCL22, CCL23, CCL25, CCL26, CCL27, CCL28, CCL3, CCL3L1, CCL4, CCL4L1, CCL4L2, CCL5, CCL7, CCL8, CCN1, CCN2, CCN6, CCNA2, CCNB1, CCND1, CCND3, CCR1, CCR10, CCR2, CCR3, CCR4, CCR5, CCR6, CCR9, CCRL2, CCT3, CD14, CD160, CD163, CD19, CD1D, CD2, CD209, CD226, CD244, CD247, CD248, CD27, CD274, CD276, CD28, CD34, CD38, CD3E, CD4, CD40, CD40LG, CD44, CD47, CD5, CD55, CD58, CD59, CD6, CD63, CD68, CD69, CD70, CD79A, CD80, CD82, CD83, CD84, CD86, CD8A, CDC42, CDC42EP1, CDH11, CDK1, CDK10, CDK2, CDK4, CDK5, CDK5RAP2, CDK6, CDKN1A, CDKN1B, CDKN2A, CDKN2C, CDKN2D, CDKN3, CDSN, CEBPB, CEBPD, CEMIP, CEP89, CFB, CFDP1, CFH, CFLAR, CFTR, CHAT, CHD7, CHEK2, CHGA, CHI3L1, CHID1, CHKA, CHST3, CHUK, CIAO1, CIB1, CIC, CIITA, CILP, CISH, CIZ1, CLEC10A, CLEC12A, CLEC16A, CLEC1B, CLEC4A, CLEC5A, CLEC6A, CLEC7A, CLIC1, CLN8, CLOCK, CLSTN2, CLTA, CLU, CLYBL, CMKLR1, CNR1, CNR2, CNTFR, CNTN2, CNTRL, COG6, COL11A2, COL18A1, COL2A1, COMP, COPB2, COTL1, COX5A, COX8A, COXFA4L2, CP, CPAP, CPB1, CPOX, CPQ, CR1, CR2, CRABP1, CRABP2, CREB1, CREBRF, CRH, CRHR1, CRHR2, CRIPTO, CRIPTO3, CRISP2, CRK, CRP, CRYGD, CSE1L, CSF1, CSF1R, CSF2, CSF2RA, CSK, CSNK2B, CSRP1, CST3, CTHRC1, CTIF, CTLA4, CTRB1, CTSB, CTSD, CTSK, CTSL, CTSS, CUL1, CX3CL1, CX3CR1, CXADR, CXCL1, CXCL10, CXCL11, CXCL12, CXCL13, CXCL16, CXCL2, CXCL6, CXCL8, CXCL9, CXCR1, CXCR2, CXCR3, CXCR4, CXCR5, CXCR6, CYB5A, CYBB, CYCS, CYLD, CYP19A1, CYP1A2, CYP26A1, CYP2B6, CYP2C19, CYP2D6, CYP3A5, CYP7B1, DAXX, DCC, DCLRE1C, DCTN6, DDAH1, DDAH2, DDIT4, DDR2, DDX19A, DDX39A, DDX39B, DDX46, DDX6, DECR1, DEDD, DEFA1, DEFA3, DEK, DES, DHFR, DHODH, DHX16, DHX32, DHX40, DICER1, DKK1, DKK2, DLEU7, DLL1, DNAJA2, DNAJB4, DNAJB6, DNAJC14, DNAJC2, DNASE1L3, DNASE2, DNER, DNMT1, DPP4, DR1, DUSP1, DUSP6, E2F1, E2F2, EBAG9, EBF3, EBI3, EBNA1BP2, EBP, EDA, EDN1, EDNRA, EDNRB, EFEMP2, EFNB1, EFNB2, EGF, EGFL8, EGFR, EGLN1, EGR1, EGR2, EHMT2, EIF4EBP1, EIF4EBP2, ELANE, ELAVL1, ELF3, ELMO1, EMCN, EMD, ENG, ENGASE, ENO1, ENOX1, ENPP1, ENPP2, EPAS1, EPHA1, EPHA3, EPHB1, EPHB2, ERBB2, EREG, ERG, ERV3-1, ERVW-1, ESR1, ESR2, ESRRA, ETFA, ETS1, ETS2, EXOC4, EXT1, EZH2, F13A1, F13B, F2, F2R, F2RL1, F3, F9, FABP3, FADD, FADS2, FAM107A, FAM167A, FAS, FASLG, FAT1, FCAR, FCER2, FCGR1A, FCGR2A, FCGR2B, FCGR2C, FCGR3A, FCGR3B, FCGRT, FCN1, FCRL3, FCRL4, FCRLA, FGB, FGF1, FGF13, FGF2, FGF4, FGF7, FGFR1, FHL1, FHL2, FKBP5, FLACC1, FLG, FLNB, FLT1, FLT3LG, FLT4, FN1, FOLR2, FOS, FOSB, FOXC1, FOXJ1, FOXO1, FOXO3, FOXO4, FOXP3, FPGS, FPR2, FRZB, FSCN1, FSTL1, FTL, FUT4, G0S2, G3BP1, G6PD, GABBR1, GABPA, GADD45A, GADD45B, GAPDH, GART, GAS6, GATA3, GC, GCG, GCK, GCLC, GDE1, GDF15, GDF5, GDNF, GDPD5, GFAP, GGH, GH1, GHRL, GIN1, GLB1, GLI1, GLS, GNA12, GNE, GNL1, GORASP1, GPANK1, GPC1, GPI, GPR15, GPR42, GPRC5A, GPSM3, GPT, GPX2, GRAP2, GREM1, GRHL3, GRIK4, GRK1, GRK2, GRK5, GRK6, GRN, GRP, GSDMB, GSDME, GSN, GSTK1, GSTM1, GSTM2, GSTP1, GSTT1, GUSB, GZMA, GZMB, HAGH, HAMP, HAPLN1, HARS1, HARS2, HAS1, HAS3, HAVCR1, HAVCR2, HCLS1, HDAC1, HDAC3, HDAC5, HDAC9, HEXA, HEXB, HFE, HGF, HIF1A, HLA-A, HLA-B, HLA-C, HLA-DMA, HLA-DMB, HLA-DOA, HLA-DOB, HLA-DPA1, HLA-DPB1, HLA-DQA1, HLA-DQA2, HLA-DQB1, HLA-DQB2, HLA-DRA, HLA-DRB1, HLA-DRB3, HLA-DRB4, HLA-DRB5, HLA-E, HLA-G, HMGB1, HMGCR, HMOX1, HNRNPA2B1, HNRNPC, HNRNPDL, HOXA5, HOXB2, HOXC6, HOXD1, HOXD10, HOXD11, HOXD13, HOXD4, HOXD8, HOXD9, HP, HPGDS, HPRT1, HPSE, HRH4, HSD11B1, HSD11B2, HSD17B1, HSD17B8, HSP90B1, HSPA14, HSPA1L, HSPA4, HSPA8, HSPB3, HSPB8, HSPD1, HTD2, HTR2A, HTRA1, HYAL2, IBSP, ICA1, ICAM1, ICAM3, ICOS, ICOSLG, IDO1, IFI27, IFI35, IFI44, IFIH1, IFNA1, IFNA13, IFNB1, IFNG, IFNGR1, IFNGR2, IFNL1, IFNLR1, IGF1, IGF1R, IGF2, IGFBP3, IGFBP4, IGFBP5, IHH, IKBKB, IKBKE, IKZF3, IL10, IL10RA, IL10RB, IL11, IL12A, IL12B, IL13, IL15, IL16, IL17A, IL17B, IL17C, IL17D, IL17F, IL17RA, IL18, IL18BP, IL18R1, IL18RAP, IL19, IL1A, IL1B, IL1R1, IL1R2, IL1RN, IL2, IL20, IL21, IL21R, IL22, IL23A, IL23R, IL24, IL26, IL27, IL27RA, IL2RA, IL2RB, IL2RG, IL3, IL32, IL33, IL34, IL36B, IL37, IL4, IL4R, IL5, IL5RA, IL6, IL6R, IL6ST, IL7, IL7R, IL9, IL9R, ILF3, INHBA, INPP5D, INS, IP6K3, IRAK1, IRF1, IRF3, IRF4, IRF5, IRF8, IRX1, ISG15, ISG20, ISL1, ISYNA1, ITCH, ITGA1, ITGA2, ITGA4, ITGA6, ITGA9, ITGAL, ITGAV, ITGAX, ITGB1, ITGB2, ITGB3, ITGB7, ITPR2, ITPR3, IVNS1ABP, JAG1, JAK1, JAK3, JAM3, JAZF1, JUN, JUNB, JUND, KANK4, KAT5, KCNA3, KCNMA1, KDM1A, KDR, KIF5A, KIR2DL1, KIR2DL2, KIR2DL3, KIR2DL5A, KIR2DL5B, KIR2DS1, KIR2DS2, KIR2DS5, KIR3DL2, KITLG, KL, KLF12, KLF15, KLF2, KLK1, KLK3, KLRB1, KLRC1, KLRC2, KLRC4-KLRK1, KLRD1, KLRK1, KNG1, KPNA1, KPNA2, KRT16, KRT20, KRT7, KRTAP5-9, LAIR1, LAIR2, LAMC2, LAMP3, LANCL1, LBH, LCAT, LCE3B, LCE3C, LCN2, LCP2, LDLR, LECT2, LEP, LGALS1, LGALS2, LGALS3, LGALS3BP, LGALS8, LGALS9, LHX2, LIF, LIG4, LILRA2, LILRA3, LILRB1, LILRB2, LINC02210-CRHR1, LNPEP, LOC102723407, LOC102723996, LOC102724971, LOC105379528, LPA, LPAR1, LPAR2, LPAR3, LRAT, LRG1, LRIT1, LRP1, LRP2, LRP6, LRPAP1, LRPPRC, LRRC18, LSP1, LST1, LTA, LTB, LTB4R, LTB4R2, LTBR, LTC4S, LVRN, LY6G5C, LY6G6C, LY6G6F, LY6G6F-LY6G6D, LY96, LYZ, MAB21L2, MACIR, MAGEE1, MAGI3, MAL, MALT1, MAP2K1, MAP2K4, MAP2K7, MAP3K11, MAP3K2, MAP3K3, MAP3K5, MAP3K7, MAP4K3, MAPK1, MAPK11, MAPK12, MAPK13, MAPK14, MAPK3, MAPK8, MAPK9, MAPKAPK5, MARCKS, MARCO, MARK2, MASP2, MBD4, MBL2, MBP, MCAM, MCCD1, MCL1, MCM8, MDC1, MDGA2, MDK, MDM2, MECP2, MED27, MEFV, MET, MGARP, MGAT5, MIA, MIA3, MICA, MICB, MIF, MIP, MITF, MMEL1, MMP1, MMP10, MMP12, MMP13, MMP14, MMP15, MMP16, MMP17, MMP19, MMP2, MMP20, MMP25, MMP3, MMP8, MMP9, MMRN1, MOBP, MOG, MOK, MON2, MPG, MPO, MPP1, MRC1, MRE11, MRPL17, MS4A1, MSH2, MSH3, MSH5, MSH6, MSRA, MT-CO1, MT-CO2, MT-ND1, MTHFR, MTNR1B, MTR, MTRR, MTX1, MUC1, MUC2, MUC22, MUC4, MUC5AC, MUL1, MYC, MYCN, MYD88, MYDGF, MYO9B, N4BP1, NAA25, NAF1, NAMPT, NAT2, NCAM1, NCF1, NCF2, NCF4, NCKIPSD, NCOA5, NCOR2, NDUFS3, NEDD9, NELFCD, NELFE, NELL1, NFAT5, NFATC1, NFATC2, NFE2L2, NFKB1, NFKB2, NFKBIA, NFKBIE, NFKBIL1, NGF, NHS, NKAP, NKAPL, NLRP1, NLRP3, NLRP6, NME1, NOD1, NOD2, NOLC1, NOS1, NOS2, NOS3, NOTCH1, NOTCH3, NOTCH4, NOX4, NPAS2, NPC2, NPHS2, NPPB, NPSR1, NR1I2, NR1I3, NR1I4, NR2F1, NR3C1, NR4A1, NR4A2, NR4A3, NRIP1, NRM, NRP1, NTN1, NXF1, OAZ1, ODC1, ODF1, OLIG3, OLR1, OPRD1, OR2AG1, OR5V1, ORAI1, ORMDL3, OS9, OSCAR, OSCP1, OSM, OSMR, P2RX7, P4HB, PADI2, PADI3, PADI4, PADI6, PAEP, PAFAH1B1, PAK1, PAK3, PAM, PAPOLA, PARD6A, PARP1, PAX5, PBX2, PCNA, PCSK1, PCSK6, PCYT1A, PDC, PDCD1, PDCD1LG2, PDCD5, PDE2A, PDE3A, PDE4A, PDE4B, PDE4D, PDE7A, PDGFD, PDGFRA, PDIA3, PDLIM4, PDLIM7, PDPN, PDS5A, PEBP1, PECAM1, PER2, PERP, PF4, PFKFB3, PGAP1, PGBD1, PGF, PGR, PHACTR3, PHF19, PHRF1, PHTF1, PIGR, PIK3CA, PIK3CB, PIK3CD, PIK3CG, PIK3R2, PIK3R3, PIN1, PKD1, PKN1, PLA2G10, PLA2G1B, PLA2G2A, PLA2G4A, PLAAT4, PLAT, PLAU, PLB1, PLCL2, PLD4, PLEK, PLG, PML, PNP, PNPLA2, POLD1, POLDIP2, POLG2, POMC, PON1, POU2F1, POU3F1, PPARA, PPARD, PPARG, PPARGC1B, PPBP, PPIA, PPIL4, PPP1R10, PPP1R12C, PPP1R15A, PPP1R1A, PPP3CA, PPT2, PRAM1, PRAP1, PRCP, PRDM1, PRDX2, PRDX3, PRDX5, PRDX6, PRELP, PRF1, PRG4, PRKCH, PRKCQ, PRKCZ, PRKN, PRL, PRMT5, PROC, PRRC2A, PRRT1, PRRT2, PRSS2, PRSS55, PRTN3, PSG5, PSMA4, PSMB5, PSMB8, PSMB9, PSMD12, PSMD7, PSMD9, PSORS1C1, PSTPIP1, PTBP1, PTEN, PTGER2, PTGER4, PTGES, PTGS1, PTGS2, PTH, PTHLH, PTK2, PTK2B, PTMA, PTN, PTPN11, PTPN2, PTPN22, PTPN6, PTPRC, PTPRJ, PTPRK, PTPRT, PTX3, PXK, PYCARD, QPCT, QTGAL, RAB14, RAB27A, RAB3GAP1, RAB8A, RABEP1, RABEPK, RABGEF1, RAC1, RAC2, RAD51B, RAF1, RAG1, RAG2, RAMAC, RAMP2, RAP1A, RAP2A, RAPH1, RARA, RARB, RARG, RARRES2, RASGRF1, RASGRP1, RB1, RBL2, RBM45, RBP2, RBPJ, RCAN1, RCHY1, RECK, REG1A, REL, RELA, RET, RETN, REV3L, REXO1, RFC1, RGMB, RGS12, RHO, RIGI, RIMS2, RIPOR2, RMC1, RNASE3, RNF19A, RNF2, RNF5, ROBO3, ROCK2, ROPN1L, RORC, RPL17, RPP14, RPS18, RPS19, RPS4X, RPS6KA3, RPS6KA4, RPSA, RSBN1, RSPO2, RTKN2, RUNX1, RUNX1T1, RUNX2, S100A1, S100A4, S100A6, S100A8, S100A9, S100B, S1PR1, S1PR2, S1PR3, SAA1, SAA2, SAAL1, SACM1L, SAR1A, SARDH, SAT1, SCD5, SCG2, SCLY, SDC1, SDC2, SDC3, SDS, SEC14L2, SELE, SELENOS, SELL, SELP, SEMA3C, SEMA4A, SEMA4D, SEMA6A, SENP1, SERPINA1, SERPINC1, SERPINE1, SERPINF1, SERPINF2, SERPINH1, SESN2, SETD2, SF3B1, SFRP1, SFRP5, SFTPD, SGPL1, SGSM3, SH2B3, SH2D1A, SH3BP2, SHBG, SHCBP1, SHH, SIGIRR, SIGLEC1, SIGLEC9, SIRT1, SIRT6, SKIC2, SLAMF1, SLC11A1, SLC12A9, SLC16A3, SLC16A4, SLC19A1, SLC22A1, SLC22A4, SLC22A5, SLC25A12, SLC2A3, SLC3A2, SLC44A4, SLC51A, SLC51B, SLC52A1, SLC52A2, SLC5A5, SLC5A7, SLC60A2, SLC6A11, SLC7A4, SLC7A9, SLCO1C1, SLCO6A1, SLIT3, SLURP1, SMAD3, SMG1, SMS, SMTNL2, SNAI2, SNAPIN, SNCA, SOAT1, SOCS1, SOCS2, SOCS3, SOD1, SOD2, SOD3, SOS1, SP1, SPA17, SPAG11A, SPAG11B, SPAG16, SPATA2, SPESP1, SPP1, SPRED2, SPRY2, SPSB1, SPZ1, SRC, SRF, SRY, SSB, SSRP1, SST, SSTR4, ST3GAL5, ST6GALNAC5, STAG1, STAT1, STAT3, STAT4, STAT5A, STAT5B, STAT6, STC2, STEAP4, STRA6, STS, STXBP6, SULT2A1, SUMO1, SUMO2, SUMO3, SUMO4, SUOX, SYK, SYNGAP1, SYNGR1, SYT1, SYVN1, TAB2, TAC1, TACR1, TACR2, TACR3, TADA1, TAGAP, TAL1, TANK, TAP1, TAP2, TAPBP, TARP, TAT, TBC1D9, TBX1, TBX21, TBX3, TBX5, TCF19, TEC, TEK, TELO2, TERF2IP, TERT, TET2, TF, TFPI2, TGFA, TGFB1, TGFB2, TGFB3, TGFBI, TGFBR1, TGIF1, TGM1, TGM2, TH, THBD, THBS1, THNSL2, TIA1, TICAM2, TIE1, TIMD4, TIMP1, TIMP2, TIMP3, TINAGL1, TIPARP, TIRAP, TLE3, TLR1, TLR2, TLR3, TLR4, TLR5, TLR7, TLR8, TLR9, TM7SF2, TMED7, TMED7-TICAM2, TMEM187, TMPO, TMPRSS11D, TNC, TNF, TNFAIP2, TNFAIP3, TNFRSF10A, TNFRSF10B, TNFRSF11A, TNFRSF11B, TNFRSF13C, TNFRSF14, TNFRSF17, TNFRSF18, TNFRSF1A, TNFRSF1B, TNFRSF25, TNFRSF6B, TNFRSF8, TNFRSF9, TNFSF10, TNFSF11, TNFSF12, TNFSF12-TNFSF13, TNFSF13, TNFSF13B, TNFSF14, TNFSF15, TNFSF4, TNFSF9, TNIP1, TNP1, TNPO3, TNXB, TOP2B, TP53, TP63, TPD52, TPI1, TPMT, TPSAB1, TPT1, TRA, TRAF1, TRAF3IP2, TRAF5, TRAF6, TRAP, TRB, TREM1, TREM2, TREX1, TRG, TRIM10, TRIM15, TRIM16, TRIM21, TRIM26, TRIM31, TRIM38, TRIM39, TRIM39-RPP21, TRIM40, TRPC1, TRPC5, TRPV1, TRPV2, TSBP1, TSC22D3, TSLP, TSPAN33, TSPO, TTN, TXN, TXNDC5, TXNIP, TXNRD1, TYK2, TYMP, TYMS, TYR, TYROBP, UBA7, UBASH3A, UBE2L3, UBTF, UCN, UCN2, UCN3, UGCG, UHRF1, UNC5B, UNC5C, UQCC2, URGCP, URI1, USO1, USP14, VARS1, VARS2, VCAM1, VDR, VEGFA, VEGFC, VEGFD, VIL1, VIM, VIP, VIPR1, VPREB1, VPS37C, VPS51, VPS52, VSIG4, VSTM1, VTCN1, VTN, VWA7, VWF, WARS1, WARS2, WDFY4, WDR11, WDR27, WHR1, WIF1, WNK1, WNT1, WNT10B, WNT2, WNT5A, XBP1, XCL1, XIAP, XPR1, XRCC1, YME1L1, YWHAE, YWHAZ, ZAP70, ZBTB16, ZBTB22, ZBTB7A, ZC3HC1, ZCCHC2, ZDHHC2, ZFP36, ZFP42, ZFYVE9, ZKSCAN4, ZNF292, ZNF302, ZNF334, ZNF423, ZNF644, ZNRD2, ZSCAN26

Column: 2361865.f1.xlsx-Table_S4-Unnamed_1
Genes (64): ABCB1, ACP1, ADRA1A, ADRB2, AKR1B1, AKR1B10, BAX, BCL2, BIRC5, C3, CA2, CALM1, CASP3, CCND1, CD14, CD274, CD40, CD80, CDKN1A, CFLAR, CXCL8, CXCR4, ESR1, F2, FLT1, FN1, FOS, HMOX1, HSD11B1, HSPA4, ICAM1, IFNG, IL2, IL23A, IL4, IL6, JUN, KCNMA1, KDR, MAPK8, MCL1, MMP9, MYC, NAMPT, NFE2L2, NR3C1, OPRD1, PDE3A, PDE4D, PTGS1, PTGS2, PTPN2, RELA, RORC, SENP1, STAT1, STAT3, TIMP2, TNF, TNFRSF10A, TP53, VEGFA, VTCN1, XIAP
